Paper: PMC11217615
Source: Rummagene, which extracts columns of genes from supplementary tables. Genes are given as human symbols even where the study used another organism, and not in the table's order.

Column: mmc2.xlsx-CRL_water-Site
Genes (7): C12orf57, C2, C3, C4A, C7, C9, PLAC8

Column: mmc2.xlsx-CRL_sediment-Site
Genes (9): C2, C3, C4A, C5, C6, C7, C9, PLAC8, SUPT20H
